Paper: PMC11876071
Source: Rummagene, which extracts columns of genes from supplementary tables. Genes are given as human symbols even where the study used another organism, and not in the table's order.

Column: 41590_2025_2090_MOESM2_ESM.xlsx-Autophagy_core_machinery-Protein
Genes (143): ABL1, ABL2, ALPK2, AMBRA1, ATG10, ATG13, ATG14, ATG16L1, ATG16L2, ATG2A, ATG2B, ATG3, ATG4A, ATG4B, ATG5, ATG7, ATG9A, BAG3, BCL2, BCL2L1, BECN1, BIRC5, BNIP3L, CAPN1, CAPN2, CAPNS1, CAST, CBL, CDC42SE2, CHKA, CISD2, CLK2, CLK3, CUL3, CUL4A, CUL4B, CUL5, CYBB, DAPK1, DAPK2, DAPK3, DYNLL1, EI24, GABARAP, GABARAPL2, GLYCTK, GOLGA2, HDAC1, HDAC10, HDAC2, HDAC6, HERC1, HMGB1, HSPA1A, IKBKB, ITPR3, LIMK1, LY6G5B, MAP1LC3B, MAP3K1, MAPK14, MAPK8, MARK4, MTDH, MYO6, NBR1, NEDD4, NEDD4L, NEK9, NME4, OPTN, PCM1, PDCD6IP, PICALM, PIK3C3, PIK3R4, PIM2, PPP2R2A, PRDX5, PRKACA, PRKCE, PRKDC, PXN, RAB11A, RAB11B, RAB18, RAB1A, RAB1B, RAB23, RAB24, RAB32, RAB33B, RAB3GAP1, RAB4A, RAB4B, RAB5A, RAB5B, RAB5C, RAB7A, RAB8A, RAB8B, RAB9A, RB1CC1, RNF2, RUBCN, SH3GLB1, SKAP1, SLAMF1, SNAP29, SQSTM1, STING1, STK38, STK39, STUB1, SUPT20H, TAX1BP1, TBK1, TECPR1, TGM2, TM9SF1, TMEM59, TRAF6, TRIM13, U2AF1, UCP2, ULK1, ULK3, USP10, USP11, USP16, USP25, USP7, USP8, UVRAG, VMP1, WAC, WAS, WDFY3, WDR45, WDR45B, WIPI2, WNK1, ZFYVE1
